Paper: PMC11717954
Source: Rummagene, which extracts columns of genes from supplementary tables. Genes are given as human symbols even where the study used another organism, and not in the table's order.

Column: 41598_2024_77642_MOESM1_ESM.docx-3-mRNA
Genes (5): PPP1R15B, YIPF5, CYCS, EIF2AK2, CASP9

Column: 41598_2024_77642_MOESM1_ESM.docx-3-TF
Genes (53): FOS, MED1, RAD21, JUND, ETS1, HOXB13, STAT3, FOSL2, USF2, STAG1, GABPA, JUN, HNF4A, TEAD4, AR, MAX, SP1, ELF1, CEBPB, NR3C1, MAZ, SMARCA4, CTCF, EGR1, RUNX1, TBP, GATA1, CREBBP, ESR1, TAL1, GATA6, ATF2, MYC, GATA2, ERG, REST, USF1, RELA, SPI1, CREB1, ATF4, IRF1, NRF1, POLR2A, TP63, YY1, FOXA2, GATA3, BHLHE40, CEBPA, FOXA1, EP300, SMARCC1

Column: 41598_2024_77642_MOESM1_ESM.docx-4-mRNA
Genes (6): CYCS, CASP9, YIPF5, EIF2AK2, ATF6, PPP1R15B

Column: 41598_2024_77642_MOESM1_ESM.docx-4-RBP
Genes (43): SCAF8, YTHDF3, KHSRP, ELAVL3, CPSF6, HDLBP, IGF2BP2, IGF2BP1, RBM47, WDR33, RBMX, CSTF2T, HNRNPC, SCAF4, WDR4, ELAVL1, DDX3X, PTBP1, FUS, IGF2BP3, U2AF1, U2AF2, RBM15B, EWSR1, MOV10, CSTF2, G3BP1, SRSF7, MTDH, RBM10, NUDT21, ZC3H7B, UPF1, EIF4A3, HNRNPA2B1, RNPS1, TARDBP, FIP1L1, LIN28B, DHX36, CTCF, HNRNPL, ALYREF

Column: 41598_2024_77642_MOESM2_ESM.csv--198_ERSRGs
Genes (197): HMOX1, SCAMP5, MTOR, SVIP, DNAJC10, HERPUD1, TRAF2, HSPA5, ITPR1, TMED4, CYCS, CASP7, UMOD, CDK5RAP3, BAX, SREBF2, TMEM33, BRSK2, CREB3L1, TGFB1, BOK, PSEN1, IGFBP1, TMBIM6, CASP8, CASP9, UFC1, C6orf120, VEGFA, HMGB1, SESN2, ATF4, CANX, BBC3, HSP90B1, TERT, AGER, EIF2AK2, MBTPS2, SIGMAR1, BSCL2, EIF4G1, MAP3K5, CHAC1, TNFRSF10B, NCK2, BAG6, MCL1, MBTPS1, OS9, TUG1, PDIA2, ERP29, PRKAA1, RNF183, CREB3, TNFSF10, BCL2L11, ASNS, DDX3X, TMEM259, PDX1, FICD, BCL2, ATP2A1, CXCL8, PPP1CA, NPTX1, MANF, PTGS2, IL1B, CLGN, ORMDL3, VCP, MAPK1, TLR4, DERL2, BIRC2, TTC23L, TP53, ATF6, NFKB1, PRNP, CCDC88B, PPP1CB, GRINA, DDIT3, CREB3L2, EIF2AK3, CEBPB, WFS1, ERN1, SERPINA1, PDIA3, AGR2, STAT3, TMTC3, CASP12, CLU, INS, UFL1, SGPP2, MAPK8, DERL3, RTN3, UBA5, DNAJB11, ERN2, DPAGT1, HTT, NFYA, ANKS4B, NIBAN1, NUPR1, RHO, EIF2AK4, P4HB, ERO1A, PPP1R15B, CFTR, SFTPC, PPP1CC, DERL1, CHAC2, DDRGK1, CASP2, CCL2, NFYC, BCL2L1, FCGR2B, EIF2A, PRKN, GSK3B, YIPF5, DNAJC3, SYVN1, SREBF1, CREBRF, SDF2L1, NCK1, JUN, TMEM117, HERPUD2, PPP1R15A, RETREG1, ATF3, XBP1, IAPP, DNAJB9, NHLRC1, NFE2L2, IFNG, PDIA6, NOD2, UFM1, TARDBP, PPARG, PMAIP1, CALR, PTPN1, PDIA4, NR4A1, EGFR, CREB3L3, AKT1, APP, SELENOS, MAPK3, ATF6B, PARP1, TRIB3, HYOU1, HDAC6, LCN2, SEL1L, CASP4, NOD1, LRRK2, EIF2B5, ATP2A2, SOD1, FABP4, CASP3, SLC39A14, EIF2S1, AQP11, ATP2A3, TXNDC12, ABL1, NLRP3, AIFM1, SIRT1, RNF186, TMEM214, QRICH1, BCAP31, KEAP1
